Paper: PMC6343755 (part 1 of 2)
Gene lists read by software from the paper's tables and supplementary files (Rummagene). Names were converted to human gene symbols, whatever the organism studied; row order is not kept.

Column: oncotarget-10-30-s002.xlsx-Alpha_expression-Unnamed_0
Caption: and FGFR1β expression levels or FGFR1β/FGFR1α ratio, some are overlapped between these DEG analyses (**Supplementary Excel file: DEG FDR0.001**)
Genes (1441): ABCA2, ABCA3, ABCC9, ACAD10, ACOT9, ACSL4, ACTB, ACTN1, ACTR3, ACVR1, ACVR2B, ACVRL1, ADAM12, ADAM19, ADAM21, ADAMTS14, ADAMTS16, ADAMTS2, ADAMTS3, ADAMTS4, ADAMTS5, ADAMTS6, ADAMTS7, ADAP2, ADCK2, ADCK5, ADCY6, ADCY7, ADGRL1, ADGRL4, ADM, ADORA3, ADPRH, ADSS2, AEBP1, AGBL5, AGPAT4, AIDA, AIF1, AJM1, AKAP10, AKR1B1, AKT3, ALDH1B1, ALDH1L2, ALDH4A1, ALG14, ALOX5, ALOX5AP, ALPK2, ALPK3, ANGPT1, ANGPT2, ANGPTL2, ANKH, ANKRD34C, ANKRD52, ANO9, ANTXR1, ANTXR2, ANXA1, ANXA2, ANXA5, AOPEP, AP2A2, AP3M2, AP3S1, APBB1IP, APC2, APOL1, APOL6, ARF4, ARFGAP2, ARFGAP3, ARFGEF1, ARHGAP26, ARHGAP28, ARHGAP31, ARHGAP39, ARHGAP42, ARHGDIB, ARIH2, ARK2C, ARL4C, ARMH4, ARPC2, ARSB, ARSI, ARSL, ASB16, ASCL1, ASH2L, ASL, ASPN, ASTN2, ATG2A, ATP10A, ATP2C2, ATP6AP1, ATP6V0D2, ATP6V1B1, ATP9A, AXL, B2M, B4GALNT4, B4GALT1, B9D1, BAG2, BAG4, BAHD1, BAIAP2, BCAP29, BCAS3, BCAT1, BCKDHA, BCL10, BCL6B, BCL7A, BCORL1, BDNF, BEND6, BGN, BHMT2, BIRC3, BLTP2, BMP1, BNC2, BRAF, BRD8, BRF2, BRI3, BRPF3, BRSK2, BSN, BST1, BTBD19, BTBD9, BTK, BTN3A3, C11orf24, C14orf119, C17orf100, C1QTNF3, C1QTNF6, C1R, C1S, C1orf116, C1orf162, C1orf54, C21orf58, C2CD4C, C3, C3AR1, C5AR1, C5orf46, CACNA2D2, CACNA2D4, CACNB3, CALD1, CALHM5, CALU, CAMK2A, CAMSAP3, CAMTA2, CAP1, CAPN10, CAPN2, CAPZA1, CARD16, CARD6, CARMIL3, CASKIN1, CASP1, CASP10, CASP4, CASP8, CASTOR2, CATSPER1, CAV1, CAV2, CAVIN1, CAVIN3, CBFA2T2, CBR3, CBX4, CBX8, CC2D1A, CCBE1, CCDC121, CCDC183, CCDC185, CCDC22, CCDC34, CCDC80, CCDC82, CCDC88C, CCIN, CCL11, CCN1, CCN2, CCN4, CCN5, CCND2, CCNYL1, CD109, CD200, CD248, CD300A, CD300C, CD33, CD4, CD53, CD55, CD58, CD70, CD74, CD80, CD83, CD86, CD93, CD99, CDH11, CDK20, CDKL1, CDKN2B, CEACAM16, CELF2, CELF3, CELSR2, CELSR3, CEMIP, CEP250, CFH, CGA, CGN, CHD3, CHD4, CHD6, CHGA, CHI3L2, CHID1, CHST11, CHST6, CHSY1, CHSY3, CILP, CILP2, CLDN1, CLDN14, CLDN3, CLDN4, CLEC11A, CLEC2B, CLEC5A, CLEC7A, CLIC4, CMKLR2, CMPK1, CMTM3, CNN2, CNN3, CNRIP1, CNTROB, COASY, COBLL1, COG8, COL10A1, COL11A1, COL12A1, COL15A1, COL16A1, COL1A1, COL1A2, COL2A1, COL3A1, COL4A1, COL5A1, COL5A2, COL5A3, COL6A1, COL6A2, COL6A3, COL8A1, COL8A2, COLGALT1, COMP, COPZ2, CORIN, CORO1C, COTL1, CPLANE2, CPLX2, CPN2, CPNE8, CPSF1, CREB5, CRISPLD2, CSF1R, CSGALNACT2, CSMD2, CSMD3, CST7, CTC1, CTHRC1, CTNND2, CTSK, CTTNBP2NL, CUL7, CUX1, CWC22, CXCL12, CXCR4, CXXC5, CYBRD1, CYP11A1, CYP1B1, CYP26A1, CYP27C1, CYS1, DAB2, DACT1, DACT3, DAPP1, DBI, DCAF11, DCBLD1, DCLK2, DCN, DCPH1, DCTN1, DCUN1D5, DCX, DDHD2, DDR1, DDX23, DDX51, DEAF1, DEFB126, DEPDC7, DESI2, DEUP1, DGKA, DGKI, DHPS, DHX30, DHX37, DIDO1, DIPK1A, DISC1, DKK3, DLGAP1, DLGAP3, DLX5, DMGDH, DNAJA4, DNAJB4, DNAJC5, DND1, DNM3, DNTTIP2, DOCK11, DOCK4, DOK3, DOK5, DPH1, DPP4, DPT, DPYD, DPYSL3, DR1, DRAM2, DRC4, DSCAML1, DSE, DTX4, DYNLT5, DZIP1, EBF1, ECM2, EDC4, EDNRA, EFEMP2, EFNA4, EGLN3, EHMT2, EIF4H, EIF5A2, EIF5B, ELMO1, ELMO3, EMILIN2, EMP1, EMP3, EMX1, EMX2, EN1, ENHO, ENO1, ENOPH1, ENTHD1, ENTPD1, ENTPD3, EPB41, EPHA2, EPN2, EPS15, EPSTI1, EPYC, ERLIN2, ERMN, ESAM, ESM1, ESRP2, ETS1, ETV5, EVA1A, EVI2A, EVI2B, EXOC2, EXOC7, EXT1, EXTL2, EYA4, F13A1, F2RL1, FABP5, FAM110C, FAM133A, FAM180A, FAM20A, FAM89A, FAP, FAS, FAT3, FBF1, FBLIM1, FBLN1, FBLN2, FBLN5, FBN1, FBRSL1, FBXO21, FCER1G, FCGR1A, FCGR2A, FCGR2B, FCGR3A, FCRL4, FCSK, FERMT2, FEZ1, FGD5, FGF7, FGFR1, FGFRL1, FHDC1, FHL1, FHL3, FIBIN, FILIP1L, FITM2, FKBP14, FKBP1A, FKBP7, FKBP9, FLI1, FLRT2, FLT1, FMNL2, FN1, FNDC1, FNDC3B, FOSL1, FOXF2, FOXO1, FOXQ1, FPR1, FPR3, FRAT1, FST, FSTL1, FTH1, FTL, FTSJ1, FUT1, FXR2, FXYD5, FYN, FYRD1, GAB3, GABARAPL1, GABRB2, GAD1, GAK, GAL3ST4, GALNT1, GALNT12, GALNT15, GALR1, GAPT, GAS1, GATC, GATD1, GBE1, GBGT1, GBP1, GCN1, GDI1, GFOD1, GFPT2, GJA1, GJA5, GJB2, GLI2, GLIPR1, GLIPR2, GLIS1, GLIS2, GLIS3, GLRX, GLS2, GLT8D2, GMEB2, GMFG, GNAI3, GNAO1, GNG11, GNG12, GNG2, GNG5, GORASP2, GPAA1, GPAT4, GPC6, GPNMB, GPR132, GPR4, GPR65, GPR84, GPR85, GPX7, GPX8, GREM1, GRHL2, GRIPAP1, GRM5, GRTP1, GSE1, GSTO1, GSTP1, GTF2A1L, GTF2IRD1, GTPBP8, GXYLT2, GYPC, HACD3, HACD4, HAND2, HAS2, HAVCR2, HCAR1, HCFC1, HCN3, HDAC11, HDAC5, HDAC6, HDHD2, HECA, HECTD4, HECW1, HEG1, HEPH, HHIPL1, HLA-DMA, HLA-DMB, HLA-DPA1, HLA-DRA, HMCN1, HMGA2, HMGCLL1, HMGXB3, HMOX1, HNF1A, HOMER2, HOXA1, HOXA10, HOXA11, HOXB9, HOXC8, HOXD11, HRH1, HS3ST1, HSD17B12, HSD17B6, HSPB2, HTR1E, HTRA1, HTRA3, HTT, HVCN1, HYCC1, ICAM1, ID3, IFFO1, IFI16, IFI30, IFIT2, IFNGR1, IFNGR2, IFT25, IGDCC3, IGFBP3, IGFBP7, IGFL2, IGHMBP2, IHO1, IKBIP, IKBKB, IKZF2, IL15, IL15RA, IL18, IL1B, IL1RAP, IL21R, INCA1, INHA, INHBA, INSM1, INTS1, IQCE, IRAK3, ISLR, ITGA11, ITGA5, ITGAM, ITGAV, ITGAX, ITGB1, ITGBL1, ITM2B, ITPRIP, ITPRIPL2, JAZF1, JCAD, JDP2, JRKL, KANK4, KAT2A, KAT6A, KATNB1, KBTBD8, KCNC1, KCNE3, KCNH6, KCNJ15, KCNJ2, KCNMB4, KCNQ5, KCNT2, KCTD12, KDELR3, KDM3B, KDM5C, KDM6B, KHK, KIAA1549L, KIF12, KIF26B, KIFC2, KLC2, KLHDC10, KLHL22, KLHL25, KLHL5, KLK4, KLRD1, KMT5C, KRABD3, KRT7, L3HYPDH, LACC1, LAIR1, LAMA4, LAMA5, LAMB1, LAMC1, LAPTM5, LAT2, LATS2, LAYN, LCP2, LETM2, LGALS1, LGALS3, LGI2, LGMN, LHFPL1, LILRA6, LILRB2, LIMS2, LIN7B, LINGO3, LIPC, LITAF, LIX1L, LLGL1, LLGL2, LMO7, LMTK2, LMX1B, LOX, LOXL1, LOXL2, LPXN, LRBA, LRCH2, LRIG3, LRP1, LRRC14, LRRC15, LRRC24, LRRC25, LRRC31, LRRC32, LRRC42, LRRC56, LRRC61, LRRC73, LRTM2, LRWD1, LSM1, LSP1, LST1, LUM, LY86, LY96, LYN, MACC1, MACROD1, MADD, MAF, MAGEL2, MAP3K10, MAP4K4, MAP4K5, MAPK13, MAPK8IP1, MAPK8IP2, MARK2, MARK4, MBLAC2, MBNL1, MCAM, MCF2L, MCL1, MCM3AP, MCOLN2, MCU, MCUB, MDFIC, MECP2, MED22, MEDAG, MEF2C, MFAP2, MFAP5, MFRP, MGAT2, MICA, MIEF2, MITD1, MITF, MLKL, MMP1, MMP11, MMP13, MMP14, MMP19, MMP2, MMP3, MN1, MNDA, MPZL1, MPZL2, MRM1, MROH1, MS4A7, MS4A8, MSANTD3, MSC, MSI1, MSL3, MSN, MSR1, MSRB3, MTCL2, MVB12B, MX2, MXRA5, MXRA8, MYBBP1A, MYL12A, MYL3, MYL9, MYT1, MZF1, N4BP3, NABP1, NAIF1, NALCN, NAP1L3, NBEAL2, NBPF3, NCF2, NCF4, NCK1, NCKIPSD, NDN, NECTIN3, NELFA, NELL1, NEURL1, NEURL2, NEURL4, NEXN, NFAM1, NFATC1, NFIX, NHERF1, NID1, NID2, NINJ2, NKX3-2, NLRC4, NMI, NNMT, NOD1, NOS2, NOX4, NPC2, NPEPL1, NPR3, NR0B2, NRBF2, NREP, NRG1, NRGN, NRN1, NRP1, NRP2, NSD3, NT5E, NT5M, NTM, NTNG2, NUDT10, NUMA1, NUMB, NXN, OAF, OBSL1, ODF2L, OGFRL1, OLFML1, OLFML2B, OLR1, OMD, OPRD1, OR51E1, OSBP2, OSCAR, OSM, OSMR, OSTC, P3H1, P3H2, P4HA3, P4HTM, PAG1, PAH, PAK4, PALLD, PAM, PAN2, PANX1, PAPPA, PARVA, PASK, PAX1, PAXIP1, PCDH17, PCDH18, PCDH7, PCED1A, PCIF1, PCMTD2, PCOLCE, PCSK9, PDCD1LG2, PDE1B, PDE4A, PDE4D, PDGFC, PDGFRA, PDGFRB, PDGFRL, PDP2, PDPN, PDZD7, PDZK1IP1, PDZRN3, PEA15, PECAM1, PERP, PEX1, PFAS, PFKFB2, PGS1, PHF21B, PHRF1, PI4KA, PICALM, PID1, PIDD1, PIGO, PIK3AP1, PILRA, PLA2G4F, PLA2G5, PLAG1, PLAGL1, PLAU, PLAUR, PLCD4, PLD1, PLD6, PLEK2, PLEKHA7, PLEKHO2, PLIN2, PLN, PLOD1, PLOD2, PLPBP, PLPP4, PLPP5, PLPP7, PLPPR3, PLPPR5, PLS3, PLSCR4, PLVAP, PLXDC2, PLXNA2, PLXNA3, PLXNB1, PMEPA1, PML, PMP22, PNRC1, PODN, PODNL1, POGLUT2, POGLUT3, POLE, POM121, POM121C, POSTN, POU2AF2, PPARG, PPEF1, PPFIA3, PPIC, PPIP5K1, PPP1R16A, PPP1R18, PPP1R26, PPP1R3F, PPP1R3G, PPP2R3B, PRDM1, PRDM8, PRDX1, PRELP, PRICKLE1, PRKAA1, PRKRA, PROCR, PRPF6, PRPS1, PRR12, PRR16, PRR5L, PRRC2B, PRRT3, PRRX1, PRTN3, PRXL2C, PSD4, PSKH1, PSMA3, PTCD1, PTDSS2, PTGFRN, PTGIR, PTH1R, PTPN22, PTPRD, PTPRM, PVALB, PXDC1, PYGL, QKI, QTMAN, R3HDM2, RAB11FIP1, RAB11FIP4, RAB23, RAB27A, RAB31, RAB32, RAB39B, RAB3A, RAB3IL1, RAB8B, RABGGTA, RABL6, RAI1, RAI14, RALB, RAMP1, RAP1A, RAP1B, RAP2B, RARRES2, RASA3, RASEF, RASGRF2, RASGRP3, RASSF5, RBBP8NL, RBM14, RBM7, RBMS1, RBMS2, RBMS3, RCAN2, RCBTB2, RCN1, RCN3, RECK, RECQL5, REEP2, RELL2, REPIN1, RFLNB, RFTN1, RFTN2, RFX8, RGCC, RGL2, RGS10, RGS12, RHBDL2, RHOG, RHPN1, RIMS1, RIN2, RITA1, RMND5B, RNASE1, RNASE6, RNF11, RNF123, RNF130, RNF144A, RNF149, RNF157, RNF217, RNF43, RP1, RPAP1, RPH3AL, RPTOR, RRAS, RSAD2, RSBN1L, RSPH14, RSU1, RTEL1, RUBCNL, RUNDC3A, RUNX1, RUNX2, RWDD3, RXRA, S100A10, S100A11, S100A3, S100A4, S100P, SACK1G, SACK1H, SALL1, SALL4, SAMD4A, SAMD9L, SAMSN1, SAR1A, SAV1, SAXO5, SCAMP5, SCAP, SCAPER, SCARF2, SCGN, SCHIP1, SCNN1B, SCNN1G, SCRIB, SCT, SDC2, SDCBP, SDHD, SDR39U1, SEC23A, SECISBP2, SELPLG, SEMA3D, SEMA3F, SEMA4G, SERPINB7, SERPINB8, SERPINE2, SERPINF1, SERPING1, SERPINH1, SETD1B, SFR1, SFRP2, SFRP4, SFXN5, SGCD, SGIP1, SGMS1, SGMS2, SGSM2, SH3BGRL, SH3BGRL3, SH3GLB1, SH3GLB2, SH3RF3, SHFL, SHISAL2A, SHOX2, SHPK, SIGIRR, SIPA1L3, SIRAL1, SIX4, SLC11A1, SLC12A5, SLC15A3, SLC15A4, SLC18B1, SLC19A1, SLC1A1, SLC1A2, SLC1A3, SLC20A1, SLC22A2, SLC24A2, SLC25A25, SLC26A11, SLC27A3, SLC27A4, SLC2A3, SLC2A5, SLC30A7, SLC31A2, SLC33A2, SLC37A2, SLC38A4, SLC38A5, SLC38A7, SLC43A3, SLC44A3, SLC46A1, SLC4A2, SLC4A4, SLC5A10, SLC7A7, SLC8A2, SLC9B1, SLFN11, SLFN12, SLIT1, SLIT3, SMARCC2, SMCO2, SMCO4, SMCR8, SMPD3, SMYD4, SNAI1, SNAI2, SNAP25, SNAPC4, SNX3, SOAT1, SOD2, SORBS1, SP100, SPARC, SPATA25, SPATS2L, SPG7, SPHK1, SPI1, SPIRE2, SPOCK1, SPON1, SPP1, SPPL2B, SPRED1, SPSB1, SPTBN4, SRPX, SRPX2, SS18L1, SSPN, ST3GAL6, ST6GAL2, ST6GALNAC3, ST8SIA4, STAU2, STK17A, STK17B, STK38L, STMN3, STON1, STRBP, STRN4, STYX, SUDS3, SUGCT, SUGP2, SULF1, SUMO1, SUSD4, SUSD5, SWAP70, SYDE1, SYNC, SYNDIG1, SYNGR1, SYP, SYT11, SYT7, TAB1, TAGLN2, TAX1BP3, TBC1D9B, TBCD, TBX15, TBX18, TBX5, TCAF1, TCEAL9, TCF4, TCF7L2, TECPR1, TEX29, TFG, TGFBI, TGFBR1, TGFBR2, THBS2, THEM6, THY1, TIAM2, TICAM2, TIGAR, TIGD3, TIGD5, TIMELESS, TIMP2, TIPE2, TLCD3B, TLL1, TLL2, TLR1, TLR2, TLR3, TLR4, TLR6, TM2D2, TM6SF2, TMCO6, TMED4, TMEM106C, TMEM119, TMEM120B, TMEM123, TMEM126B, TMEM150C, TMEM156, TMEM158, TMEM200A, TMEM233, TMEM243, TMEM37, TMEM47, TMEM52B, TMEM92, TMEM94, TNFAIP6, TNFAIP8, TNFRSF12A, TNFRSF1A, TNFSF11, TNFSF12-TNFSF13, TNFSF13B, TNFSF4, TNFSF8, TNFSF9, TNRC18, TOLLIP, TONSL, TOP3A, TP53BP2, TPK1, TPM1, TPM4, TPMT, TPST1, TRAPPC9, TREM1, TRIM22, TRIM5, TRIM56, TRIM59, TRPC3, TSEN54, TSHZ3, TSNARE1, TSPAN18, TSPAN5, TSSK6, TTC19, TTC22, TTC4, TUBB6, TUBGCP4, TWIST2, TWSG1, TXNDC12, TYROBP, UACA, UAP1, UBE2E3, UCHL1, UCKL1, ULBP1, ULBP2, ULK1, ULK2, ULK3, UNC45A, UNC5B, USH1G, USP19, USP22, VAMP3, VAV2, VCAN, VCL, VEGFC, VENTX, VGLL3, VIM, VPS53, VSIG10, VSTM4, VTN, WDR6, WDR75, WIPF1, WNT2, WNT2B, WNT5A, WTAP, WWTR1, XG, YAP1, YIPF1, YOD1, YWHAH, ZBTB18, ZBTB46, ZC3H3, ZDHHC13, ZEB1, ZEB2, ZER1, ZFAT, ZFHX4, ZFP36L1, ZFP36L2, ZFP41, ZFP64, ZFPM2, ZFYVE19, ZFYVE27, ZNF217, ZNF267, ZNF324B, ZNF438, ZNF467, ZNF469, ZNF485, ZNF512B, ZNF516, ZNF517, ZNF518B, ZNF609, ZNF623, ZNF648, ZNF696, ZNF703, ZNF707, ZNF746, ZNF750, ZNF775, ZNF778, ZNF785, ZNF837, ZSCAN2, ZSWIM5, ZXDC

Column: oncotarget-10-30-s002.xlsx-Beta_expression-Unnamed_0
Caption: and FGFR1β expression levels or FGFR1β/FGFR1α ratio, some are overlapped between these DEG analyses (**Supplementary Excel file: DEG FDR0.001**)
Genes (1517): A2M, A4GALT, AAGAB, ABCA13, ABCA3, ABCD3, ABHD18, ABI3, ABTB2, ABTB3, ACADM, ACBD5, ACOT9, ACSL4, ACTA2, ACTB, ACTBL2, ACTG2, ACTN1, ACVR1B, ACVR2B, ACVRL1, ADA, ADAD2, ADAM19, ADAMTS10, ADAMTS14, ADAMTS15, ADAMTS4, ADAMTS7, ADARB1, ADGRA2, ADM, ADNP, ADTRP, AEBP1, AFF4, AFG2A, AFTPH, AGPAT4, AGR2, AHCYL2, AKAP10, AKR1B1, ALDH1A3, ALDH6A1, ALG10B, ALMS1, ALPK2, AMIGO1, AMOTL2, AMPD2, ANGEL2, ANGPTL2, ANKDD1A, ANKEF1, ANKH, ANKRD1, ANKRD11, ANKRD26, ANKRD35, ANKRD53, ANKS1B, ANOS1, ANTXR1, ANXA1, ANXA13, AP1AR, AP1M1, AP2M1, AP5Z1, APBA1, APBA2, APCDD1, APCDD1L, APOC4, APOL1, APOL2, APOOL, APPL1, APRT, ARF3, ARFGEF2, ARFGEF3, ARHGAP22, ARHGAP23, ARHGAP28, ARHGAP31, ARHGAP32, ARHGAP35, ARHGAP4, ARHGEF25, ARHGEF4, ARID2, ARID5A, ARK2N, ARL2, ARL4C, ARPC1B, ARPC2, ARRB2, ARRDC2, ARSI, ARSL, ART5, ASGR1, ASGR2, ASH1L, ATE1, ATF6, ATF7IP, ATP8B1, ATPSCKMT, AUH, AVEN, AXL, B3GNT9, BACC1, BACH2, BANP, BATF3, BAX, BAZ2A, BBLN, BCAR1, BCL7C, BCL9, BDH1, BEAN1, BECN1, BEND6, BGN, BHLHE22, BIN1, BLTP1, BLTP2, BLTP3A, BLTP3B, BMP1, BMP2, BMP7, BOC, BRCA1, BRI3, BROX, BST1, BTBD19, BTG3, BTRC, C10orf90, C11orf24, C11orf87, C18orf32, C19orf47, C1QTNF1, C1QTNF4, C1QTNF6, C1R, C1S, C1orf54, C2CD5, C5AR2, C5orf46, C6orf15, C8orf58, CA6, CACNA1A, CACNA1E, CACNA2D2, CALD1, CAMK2A, CAPN5, CAPN7, CAPRIN1, CAPZB, CARD9, CARNMT1, CASP4, CASZ1, CAV2, CAVIN1, CAVIN3, CBFA2T2, CBR1, CBR3, CCDC102A, CCDC107, CCDC124, CCDC125, CCDC8, CCDC82, CCDC85B, CCDC88B, CCDC91, CCDC92, CCIN, CCM2, CCN1, CCN2, CCND2, CCND3, CCNJL, CCNQ, CCNT1, CCR10, CD14, CD200, CD248, CD40, CD46, CD70, CD82, CD99, CDC42EP1, CDC42EP5, CDH15, CDH3, CDH4, CDK2AP1, CDS1, CELF1, CELSR1, CENPT, CEP112, CEP85, CEP97, CERCAM, CERS6, CFAP44, CFDP1, CFI, CGB7, CHD1, CHI3L1, CHIC2, CHM, CHMP1A, CHMP6, CHN1, CHPF, CHPF2, CHRFAM7A, CHRNA7, CHRNE, CHST11, CHST12, CHST2, CHST3, CHST6, CHST7, CIAO2B, CIB2, CILP2, CKAP5, CKLF, CLASP2, CLCN3, CLDN14, CLEC11A, CLEC18A, CLEC18B, CLEC2B, CLIC1, CLIP2, CLIP3, CLMP, CLOCK, CLTB, CLTCL1, CLXN, CMC4, CMTM3, CMTM7, CNN1, CNN2, CNN3, CNPY4, CNRIP1, CNST, COG2, COL11A2, COL13A1, COL16A1, COL18A1, COL1A1, COL23A1, COL4A2, COL5A1, COL5A3, COL6A1, COL6A2, COL7A1, COL8A2, COL9A3, COLGALT1, COPZ2, CORO1A, CORO1C, CORO2A, CORO2B, COTL1, COX4I1, CPA4, CPA5, CPD, CPLANE1, CPNE2, CPNE8, CPXM1, CPZ, CREB5, CRHR1, CRISPLD2, CRYAB, CRYGN, CS, CSDC2, CSK, CSMD2, CSNK1G1, CSNK2A3, CSRP1, CSRP2, CST9, CTDSPL2, CTHRC1, CTR9, CTSK, CTSZ, CTU2, CUBN, CX3CL1, CXCL12, CXXC4, CYB5R3, CYB5R5, CYBA, CYP11A1, CYP1B1, CYP27C1, CYP2B6, CYRIA, CYS1, CYTH1, DACT3, DAPK3, DARS2, DCAF1, DCAF10, DCDC1, DCLK2, DCPH1, DCPS, DCTN4, DDI2, DDX19A, DDX19B, DDX49, DEF8, DENND11, DENND2B, DENND4C, DEPDC7, DEPP1, DHX38, DKK1, DKK3, DLK2, DLL1, DLX5, DMD, DMXL1, DNAH7, DNAJB14, DNAJB5, DNAJC14, DNAJC16, DNAJC19, DNAL1, DNM1, DOK4, DOK5, DPP6, DPP8, DPY19L3, DPYSL2, DPYSL3, DRAM1, DRD4, DSE, DUSP22, DUSP7, DZIP1, DZIP1L, E2F4, EAF1, EARS2, ECPAS, EFEMP2, EFNB1, EFS, EHD1, EHD2, EIF4B, EIF5A2, ELFN1, ELL, ELP1, ELP2, EMC8, EMILIN1, EMILIN3, EMP3, EN1, ENG, ENPP4, ENPP6, ENTPD5, EOGT, EPB41, EPB41L5, EPG5, EPHA2, EPHB1, ERBB3, ERCC4, ERF, ERI2, ESR1, ETHE1, ETNK1, ETS1, ETV1, ETV5, EVA1A, EVC2, EXD2, EXOC3L1, FAM120A, FAM167B, FAM171A1, FAM180A, FAM181A, FAM199X, FAM20A, FAM20B, FAM20C, FAM217B, FAM234B, FAM89B, FAN1, FAS, FBLIM1, FBLN1, FBLN2, FBLN5, FBXL12, FBXO10, FBXO21, FBXO31, FBXO32, FCHO1, FERMT3, FES, FEZ1, FGF1, FGFR1, FHL3, FHOD1, FHOD3, FIBIN, FIGNL2, FITM2, FKBP7, FKBP8, FKBP9, FKTN, FLNA, FLNB, FLNC, FLT3LG, FLVCR1, FMN1, FMNL1, FNDC1, FNDC4, FNIP1, FOLH1, FOLR1, FOSL1, FOXC1, FOXC2, FOXF2, FOXL1, FOXQ1, FPGT, FRMD8, FSCN1, FSD1L, FST, FSTL1, FTSJ1, FUOM, FUT4, FXYD2, FXYD5, FXYD6, FXYD7, FYN, FZD1, FZD9, GADD45A, GADD45B, GAL3ST4, GALNS, GAPVD1, GAS1, GAS6, GATAD2A, GBGT1, GBP2, GCK, GEM, GFM1, GFM2, GFPT2, GGN, GGT5, GJC2, GLCCI1, GLCE, GLE1, GLG1, GLI2, GLIPR1, GLIPR2, GLIS1, GLIS2, GLIS3, GLT1D1, GLT8D2, GLUD2, GLYR1, GMCL1, GMFG, GNG7, GNL1, GOSR1, GPATCH2, GPHRB, GPM6B, GPN3, GPR161, GPR3, GPR84, GPR87, GPRC5B, GPSM3, GPX7, GRAMD2B, GRAP, GRID1, GRIN2D, GRM6, GSDME, GSN, GSPT1, GSTCD, GSTO1, GSTP1, GTF2H3, GTF2I, GUCA1A, GUF1, GUK1, GYPC, GZF1, HAAO, HABP4, HACD1, HACD3, HAND2, HAPLN3, HAPLN4, HDHD2, HEATR5B, HECTD1, HECTD4, HEPH, HHIPL1, HIC1, HLA-A, HLA-B, HLA-DRB1, HLA-E, HLA-F, HLX, HMGXB4, HOMER3, HOOK1, HOXA1, HOXA10, HOXA2, HOXA3, HOXA4, HOXA5, HOXA6, HOXA7, HOXA9, HOXD10, HOXD9, HPCAL1, HRCT1, HRH1, HS3ST3A1, HS3ST4, HSD17B2, HSDL2, HSPB2, HTR7, HTRA1, HTT, HVCN1, HYCC1, IARS2, ICAM5, ICE2, ID3, ID4, IDH3G, IER5, IER5L, IFFO1, IFI16, IFI27L2, IFNAR2, IFNE, IFNGR1, IFT56, IGF2BP2, IGFBP3, IGFBP6, IGFBP7, IGLON5, IKBIP, IL10RB, IL11, IL15RA, IL17B, IL18BP, IL20RB, IL32, IL34, IL4I1, IL4R, IL6ST, INAFM1, INHBB, INIP, INKA1, INPP1, INPP5D, INSL3, INTS14, INTS6L, IPO11, IPO7, IPPK, IQCH, IRX1, IRX6, ISG20, ISLR, ISM1, ISY1, ITGA5, ITGB1BP2, ITGB2, ITGB4, ITM2C, ITPKB, ITPRIP, JAK3, JAM3, JAZF1, JDP2, JPH2, JRKL, JUN, KARS1, KBTBD4, KBTBD7, KCND3, KCNG2, KCNJ15, KCNJ2, KCNJ3, KCNMB1, KCNMB4, KCNN4, KCTD17, KCTD3, KIAA0319L, KIAA1549L, KIAA1614, KIAA1755, KIAA1958, KIF12, KIF3A, KIF3B, KIF7, KIFBP, KIFC3, KLHDC10, KLHDC8A, KLHL11, KLHL12, KLHL23, KLHL27, KLHL29, KLK2, KLK5, KLRD1, KRT17, KRT6A, KRT7, KRT81, KRT86, KTI12, KXD1, L2HGDH, L3HYPDH, L3MBTL3, LAMA1, LAMB1, LAMB3, LANCL3, LARP4, LARP6, LARS2, LAT, LAT2, LATS2, LAYN, LBH, LCAT, LCOR, LGALS1, LGR6, LIMD1, LIMD2, LIMK1, LIMS2, LIPC, LIX1L, LMBRD2, LMNA, LMTK2, LNPEP, LOC728392, LOXL2, LOXL4, LRATD2, LRBA, LRCH2, LRIG3, LRP1, LRP3, LRRC25, LRRC57, LSM7, LSP1, LST1, LTBP1, LY6K, LY96, LYL1, LYPLA1, LYSMD4, LZIC, LZTS1, MAD1L1, MADD, MAF, MAFB, MAGED4, MAGED4B, MAGEL2, MAMLD1, MAN2B1, MAP1LC3B, MAP1S, MAP4K4, MAP7D1, MAP7D3, MARCKS, MARVELD2, MAT2A, MATN1, MAVS, MBTPS2, MC1R, MCAM, MCF2L2, MCRIP1, MCTP2, MDFI, MED13L, MED15, MED27, MEF2B, MEGF6, MEIS2, METTL14, MEX3B, MFAP2, MFGE8, MFRP, MFSD12, MGAT1, MIA, MICALL1, MID1, MIGA1, MILR1, MIPOL1, MLEC, MME, MMP13, MMP14, MMP19, MMP2, MMP9, MOB3B, MPHOSPH9, MRAS, MRC2, MRGPRF, MRPL2, MRPS30, MRTFA, MRTFB, MS4A8, MSC, MSH3, MSN, MSRB3, MSX1, MT1E, MT1X, MT2A, MTHFD1L, MTHFSD, MTSS2, MVD, MXRA5, MXRA7, MXRA8, MYB, MYEF2, MYH9, MYL12A, MYL3, MYL7, MYL9, MYLK, MYO1E, MYO1F, MYO1H, MYO5C, MYO9B, MYRIP, N4BP2, NAALADL1, NACAD, NALCN, NAP1L3, NCALD, NCF4, NCK2, NCKAP5L, NCOR1, NDN, NECAB3, NECAP1, NECAP2, NEFM, NEK4, NEK5, NEMF, NEXN, NFKBIB, NFKBIE, NHLRC2, NINJ2, NIPAL4, NKAIN1, NKD2, NKX3-2, NNMT, NOB1, NOG, NOTCH1, NPC2, NPEPPS, NPM2, NPNT, NPR2, NPTX2, NRBF2, NRBP1, NRG1, NRG2, NRGN, NRN1, NRP2, NSG1, NT5E, NTNG2, NTRK1, NUDT10, NUDT11, NUDT12, NUP210, NUP98, NUTF2, NXN, OCLN, OCRL, OGA, OLFM2, OLFML2B, OR7C1, OSBPL3, OSCAR, OTUD7B, OXCT2, OXER1, P2RY6, P3H1, P3H2, PALLD, PALS1, PANK3, PARD6B, PARVG, PAX1, PAXIP1, PBRM1, PBX4, PCBD2, PCBP3, PCDHB9, PCDHGC3, PCLO, PCOLCE, PCSK1N, PCSK7, PCSK9, PCYOX1, PCYT1B, PDE9A, PDGFA, PDGFRA, PDGFRL, PDIK1L, PDLIM2, PDLIM3, PDLIM4, PDLIM7, PDPK1, PDPN, PDS5A, PEAK3, PECR, PEX1, PEX19, PFN1, PGF, PGLS, PHC2, PHETA1, PHLDA3, PHLDB1, PID1, PIGN, PIGO, PIK3CD, PIM1, PIP4K2C, PIWIL4, PLA2G12A, PLA2G15, PLA2G5, PLAGL1, PLAU, PLAUR, PLB1, PLCG2, PLD3, PLEKHF1, PLEKHG1, PLEKHG2, PLEKHM2, PLEKHO1, PLIN3, PLK3, PLOD1, PLPP7, PLS3, PLSCR3, PLTP, PLXDC2, PMAIP1, PML, PNMA6A, PNMA8B, PODNL1, POFUT1, POGLUT2, POLR2F, POMC, POU2AF3, POU2F2, PPIB, PPIC, PPIP5K1, PPM1F, PPP1R13L, PPP1R14A, PPP1R14C, PPP1R15A, PPP1R18, PPP1R3D, PPP1R3G, PPP2R5B, PPP4R2, PRDM1, PRDM8, PREPL, PRICKLE1, PRKAR2A, PRKCA, PRKD1, PRMT2, PRMT2IP, PRNP, PROS1, PROSER3, PRR16, PRR5, PRR5L, PRRX1, PRRX2, PRSS53, PSMB10, PSMB8, PSTPIP1, PTBP3, PTGDS, PTGIR, PTH1R, PTK7, PTMA, PTN, PTP4A3, PTTG1IP, PTX3, PUS7L, PXDC1, QTMAN, RAB27B, RAB30, RAB32, RAB33A, RAB3IL1, RAB43, RABEP1, RAD23B, RAD50, RAD51AP2, RAI14, RALGAPA1, RALGPS1, RAP2B, RAPGEF6, RARRES1, RARRES2, RASA3, RASEF, RASGRF1, RASIP1, RASL10A, RASL12, RASSF4, RBM12, RBM42, RBM47, RBMS1, RC3H1, RCAN1, RCBTB2, RCN3, RECK, REL, RELB, RELCH, RELT, REPS2, RERG, RETREG1, REX1BD, RFC1, RFLNA, RFLNB, RFTN1, RFX8, RGCC, RGMA, RGP1, RGS16, RGS2, RHOG, RHOQ, RILP, RIN3, RING1, RLIM, RMI1, RMND1, RMND5A, RND3, RNF122, RNF130, RNF141, RNF166, RNF175, RNF2, ROBO3, RP9, RPE65, RPL13, RPRD1A, RPRD2, RPS6KA4, RRAD, RRAS, RRBP1, RREB1, RRM1, RSBN1L, RSPH9, RSPO1, RSRC1, RSU1, RTL8A, RTL8B, RTL8C, RUBCNL, RUNX2, RUSC2, RYR3, S100A10, S100A2, S100A3, S100A4, S100A6, S1PR2, SACM1L, SAMD4A, SART1, SATL1, SBNO1, SCAI, SCAMP1, SCARF1, SCARF2, SCG5, SCHIP1, SCPEP1, SCT, SDC1, SDC3, SEC14L1, SECISBP2, SECISBP2L, SELENOI, SEMA7A, SENP2, SERINC1, SERINC3, SERPINB8, SERPINE2, SERPINF1, SERPINF2, SERPING1, SERPINH1, SERTAD1, SFXN2, SGCE, SGK1, SH2D5, SH3BGRL3, SH3GL1, SH3KBP1, SH3PXD2B, SH3RF3, SHF, SHFL, SHISAL1, SHOX2, SIPA1, SIRPA, SKIC3, SLC10A3, SLC11A2, SLC12A4, SLC25A40, SLC2A12, SLC30A5, SLC30A9, SLC35A3, SLC35E4, SLC35F3, SLC38A10, SLC38A5, SLC39A12, SLC39A13, SLC39A6, SLC39A9, SLC46A1, SLC6A2, SLX4IP, SLX9, SMARCB1, SMC2, SMCO4, SMCR8, SMIM24, SMIM3, SMO, SMOC1, SMOX, SMTN, SMTNL2, SNAI2, SNAI3, SNCA, SNORC, SNX13, SNX32, SOBP, SOCS1, SOCS6, SOD3, SORD, SOWAHB, SOX8, SP1, SP140L, SPACDR, SPATA2L, SPG11, SPHK1, SPI1, SPICE1, SPMIP4, SPMIP8, SPNS2, SPON1, SPON2, SPOPL, SPRY2, SPSB1, SPSB4, SRF, SRPK2, SRPX, SRRM2, SRSF12, ST3GAL2, ST8SIA1, ST8SIA2, STAC, STAG2, STK17A, STRBP, STT3B, STX4, SUCO, SUGCT, SUN2, SUZ12, SYCE1L, SYDE1, SYNDIG1, SYNPO, SYT3, SYT8, TAF1, TAF1C, TAF1L, TAGLN, TAMALIN, TAPT1, TASOR, TAX1BP3, TBC1D1, TBC1D9, TBX19, TBX5, TBXA2R, TCEAL2, TCEAL9, TCF25, TCF3, TCF7L1, TCF7L2, TCN2, TEAD3, TESMIN, TEX29, TFE3, TFEB, TGFB1, TGFB1I1, TGFBI, TGM1, THAP11, THBS2, THEMIS2, THSD4, THY1, TIAM2, TIMP1, TIMP2, TINAGL1, TIPE2, TLCD3B, TLE4, TLL2, TLR2, TM6SF2, TMBIM6, TMEM130, TMEM144, TMEM145, TMEM158, TMEM161B, TMEM176A, TMEM200C, TMEM204, TMEM209, TMEM240, TMEM245, TMEM255B, TMEM266, TMEM39B, TMEM40, TMEM41B, TMEM71, TMEM86B, TMOD1, TMSB10, TNFRSF12A, TNFRSF1A, TNFRSF1B, TNFRSF4, TNFRSF6B, TNFSF11, TNFSF12-TNFSF13, TNFSF9, TNNI2, TOM1L1, TOR1AIP2, TOR4A, TOX2, TP53BP1, TP53I3, TPM2, TPM4, TPST1, TRADD, TRAF3IP3, TRAPPC8, TREX2, TRIM29, TRIM44, TRIM47, TRIP10, TRMT10A, TRO, TRPC1, TRPV4, TSHZ3, TSLIG3B, TSNAX, TSPAN13, TSPAN4, TSPO, TSPYL1, TSTD2, TTC7A, TTYH1, TTYH3, TUBB6, TUBGCP4, TWF2, TWIST1, TWIST2, TXNDC16, UBASH3B, UBE2E3, UBE2H, UBE2K, UBE2QL1, UBE3A, UBN2, UBTD1, UCN2, UEVLD, UGCG, UHMK1, UNC13D, UPP1, USB1, USP14, USP46, VAC14, VAMP5, VASN, VASP, VDR, VEGFC, VGLL1, VIM, VKORC1, VPS13A, VPS4A, VPS9D1, VSIG10L, VSIR, VSNL1, VSTM5, VWCE, WAS, WBP11, WDR13, WDR19, WDR31, WDR35, WDR46, WDR86, WDR91, WIPF1, WIPF2, WNT10A, WNT2, WNT5B, WNT6, WTIP, WWP1, YBX3, YIPF6, YPEL4, ZBTB26, ZBTB41, ZBTB6, ZC3H18, ZCCHC18, ZDHHC21, ZFAND2B, ZFP36L2, ZKSCAN1, ZMYM1, ZMYND15, ZNF180, ZNF215, ZNF236, ZNF24, ZNF276, ZNF28, ZNF281, ZNF319, ZNF362, ZNF396, ZNF468, ZNF469, ZNF493, ZNF521, ZNF552, ZNF575, ZNF587, ZNF609, ZNF611, ZNF625, ZNF664, ZNF668, ZNF675, ZNF678, ZNF680, ZNF718, ZNF740, ZNF749, ZNF791, ZNF800, ZNF808, ZNF813, ZNF844, ZNF860, ZNF91, ZNRF1, ZRANB3, ZSCAN29, ZSWIM4, ZXDB, ZYX
